Paper: PMC6322741
Gene lists read by software from the paper's tables and supplementary files (Rummagene). Names were converted to human gene symbols, whatever the organism studied; row order is not kept.

Column: pone.0208646.s003.xlsx-4_Supplementary_Table_2_network-Kinase
Caption: S1 and **S2**  pARACNe-inferred TK-Protein/Substrate Interaction Network.A three column table includes kinase, mutual information and substrate. Column two is the maximum mutual information when aggregating the peptide network into protein level network.(XLSX)  Click here for additional data file
Genes (46): ABL1, ABL2, ALK, AXL, DDR1, DDR2, EGFR, EPHA1, EPHA2, EPHA3, EPHA4, EPHA5, EPHB2, EPHB3, EPHB4, ERBB2, ERBB3, ERBB4, FER, FGFR1, FGR, FLT1, FLT4, FRK, FYN, HCK, IGF1R, INSR, JAK1, JAK2, KDR, LCK, LYN, MERTK, MET, MST1R, PDGFRA, PTK2, PTK2B, PTK6, SRC, SYK, TNK2, TYK2, TYRO3, YES1

Column: pone.0208646.s003.xlsx-4_Supplementary_Table_2_network-Substrate
Genes (394): A2M, ABI1, ABLIM1, ABLIM3, ACP1, ACTA1, ACTB, ACTG1, ACTR3, ACTR3B, ADAM9, ADGRL2, ADH1B, AFAP1L2, AFDN, AGFG1, ALB, ALDOA, ALK, ANK3, ANKS1A, ANP32E, ANXA1, ANXA2, ANXA5, APLP2, APP, ARHGAP35, ARHGAP5, ARHGEF5, ARPP19, ATP1A1, BAG3, BAIAP2, BAIAP2L1, BCAR1, BCAR3, BCR, BCS1L, CALM1, CASKIN2, CASS4, CAT, CAV1, CAVIN1, CBL, CBLB, CD2AP, CD46, CDC42BPB, CDH5, CDK2, CDK3, CDK5, CDKL5, CDV3, CFL1, CFL2, CGN, CHSY1, CILK1, CLDN1, CLDN3, CLDN5, CLTC, COLGALT2, COPA, CRIM1, CTNNA1, CTNND1, CTTN, CXADR, CYFIP1, CYFIP2, DAPP1, DBNL, DCBLD2, DDR1, DDR2, DDX3X, DDX3Y, DEFA1, DEFA3, DLG1, DLG3, DNAJA1, DOCK1, DOK1, DOK2, DSC2, DSC3, DSG2, DSP, DYRK1A, DYRK1B, DYRK2, DYRK3, DYRK4, EEF1A1, EEF1A2, EGFR, EIF2B3, ELMO2, EML1, EML4, ENO1, ENO2, ENO3, ENSA, EPB41L1, EPB41L2, EPHA1, EPHA2, EPHA3, EPHA4, EPHA5, EPHB3, EPHB4, EPS8, EPS8L1, ERBB2, ERBB3, ERBIN, ERRFI1, ESYT1, EZR, F11R, FBP1, FBP2, FCER1G, FCGR2A, FCGR2C, FER, FERMT2, FGD6, FGFR1, FGR, FLNA, FLNB, FLOT1, FLT1, FLT4, FRK, FYB1, FYN, G6PD, GAB1, GDI2, GIT1, GIT2, GJA1, GOLGA4, GOLIM4, GPRC5A, GPRC5C, GRB7, GSK3A, GSK3B, H2BC12, H2BC12L, H2BC13, H2BC14, H2BC15, H2BC18, H2BC5, H2BC9, H4C1, H4C6, HBA1, HBB, HBD, HBE1, HBG1, HBG2, HCK, HDLBP, HGS, HIPK1, HIPK2, HIPK3, HNRNPA0, HNRNPA1, HNRNPA2B1, HNRNPA3, HNRNPH3, HSP90AB1, HSPA4, IGF1R, INPP5D, INPPL1, INSR, IQGAP1, IRS1, IRS2, ITGA3, ITGB1, ITGB4, ITGB5, ITSN2, JUP, KDR, KIAA1210, KIAA1217, KIRREL1, KRT18, KRT5, KRT7, KRT8, LAPTM4A, LARP1, LCK, LCP1, LDHA, LDHB, LDLR, LMBRD2, LMO7, LPP, LSR, LST1, LTF, LYN, MAK, MAP1B, MAPK1, MAPK10, MAPK11, MAPK12, MAPK13, MAPK14, MAPK3, MAPK7, MAPK8, MAPK9, MATR3, MED1, MERTK, MET, MINK1, MMP13, MPZL1, MST1R, MUC1, MYH10, MYH9, MYO10, MYO1E, NCK1, NEDD9, NME5, NRP1, OCLN, PAG1, PARD3, PDAP1, PDGFRA, PDHA1, PDHA2, PDLIM1, PDLIM4, PDLIM5, PDZD11, PDZK1IP1, PEAK1, PECAM1, PGAM1, PGAM2, PHB2, PHLDB2, PIK3CD, PIK3R1, PIK3R2, PIK3R3, PKM, PKN2, PKP1, PKP2, PKP3, PKP4, PLCG1, PLEC, PLEKHA5, PLEKHA6, PLEKHA7, POR, PPP1R12A, PRAG1, PRKCD, PRP4K, PRRC2A, PSMA2, PTEN, PTK2, PTK6, PTPN11, PTPN18, PTPN6, PTPRA, PTPRE, PTPRK, PTTG1IP, PUM3, PXN, PYGB, PYGL, RAB7A, RAD54L, RANBP2, RASA1, RBM3, RFFL, RGPD2, RGPD5, RIN1, RIPK2, RPGRIP1, RPLP0, RPS27, RPSA, S100A10, S100A11, SCEL, SDC1, SDCBP, SFTPC, SH2D3C, SH2D4A, SHANK2, SHB, SHC1, SIGLEC5, SKAP2, SLAMF1, SLC25A2, SLC25A5, SLC38A2, SLC7A11, SND1, SNRNP70, SOWAHC, SPRY1, SRC, SRCIN1, SRSF1, STAM2, STAT1, STAT3, STAT5A, STAT5B, STX4, SUGT1, SYK, TAGLN, TAGLN2, TAGLN3, TAMALIN, TBCB, TES, TF, TFRC, TGM2, TJAP1, TJP1, TJP2, TKT, TLN1, TLN2, TMEM106B, TNK2, TNS1, TNS2, TNS3, TOM1L2, TRIM25, TRIOBP, TXNRD1, TYK2, TYRO3, TYROBP, UBAP2L, UMPS, VASP, VAV1, VCL, VIM, WASL, WIPF2, YBX1, YES1, ZC3HAV1, ZNF185, ZNF334, ZNF598, ZYX
